Gene lists read by software from the paper's tables and supplementary files (Rummagene). Names were converted to human gene symbols, whatever the organism studied; row order is not kept.

Genes (9): AQP9, CEP19, GLIPR1, GLYCTK, NT5E, SH2B1, TYSND1, DUSP2, DKK3
Column: animals-09-00313.nxml--Candidate_DEGs
Caption: reported with the functions related to fat synthesis, deposition, and metabolism, are listed in **Table 2**  The function and related miRNAs of candidate differentially expressed genes (DEGs)GLIPR1AQP9SH2B1GLYCTKDKK3NT5EDUSP2CEP19TYSND1

Paper: PMC6617047
